Paper: PMC6060477
Source: Rummagene, which extracts columns of genes from supplementary tables. Genes are given as human symbols even where the study used another organism, and not in the table's order.

Column: 13059_2018_1473_MOESM2_ESM.xlsx-S2_TF_motif_enrichment-Table_S2_TF_motif_enrichment
Caption: enhancers are cloned into the 3′ UTR of an episomal reporter gene, in human HepG**2**  Table S1. Tiling Scores. Table S2. TF motif enrichment. Table S3. gkm-SVM Prediction of Tiles. Table S4. Ortholog Scores. Table S5. Orthologs normalized to Human. Table S6. gkm-SVM Predictions of Orthologs. Table S7. Orthologs normalized to N2. Table S8. Enhancer Groups from Fig. 4. Table S9. Prioritized Mutations. (XLSX 974 kb)
Genes (304): AHR AIRE ALX1 ARNT ARNT2 ATF1 ATF3 ATF5 ATF6 BACH1 BARX2 BATF BCL6 BMAL1 BPTF BRCA1 CDC5L CDX1 CDX2 CEBPA CEBPB CEBPD CEBPE CEBPG CEBPZ CREB1 CREM CRX CSTA CTCF CUX1 CXXC1 DBP DDIT3 DLX2 DLX3 E2F1 E2F2 E2F3 E2F4 E2F5 E2F6 E2F7 E4F1 EBF1 EGR1 EGR2 EGR3 EGR4 EHF ELF1 ELF2 ELF3 ELF5 ELK1 ELK3 ELK4 EOMES EPAS1 ERG ESR1 ESR2 ESRRA ESRRB ETS1 ETS2 ETV4 ETV5 ETV7 FEV FLI1 FOS FOSB FOSL1 FOSL2 FOXA1 FOXA2 FOXA3 FOXC1 FOXC2 FOXD1 FOXD3 FOXF1 FOXF2 FOXI1 FOXJ2 FOXJ3 FOXM1 FOXO1 FOXO3 FOXO4 FOXP2 FOXP3 FOXQ1 FUBP1 GABPA GATA1 GATA2 GATA3 GATA4 GATA5 GCM1 GFI1 GFI1B GLI1 GLI2 GLI3 GLIS3 HAND1 HBP1 HES1 HESX1 HEY2 HIC1 HIF1A HINFP HLF HLTF HMGA1 HMGA2 HNF1A HNF4A HNF4G HSF1 HSF2 IKZF1 INSM1 IRF1 IRF2 IRF3 IRF4 IRF5 IRF7 IRF8 IRF9 ISL1 JUN JUNB JUND KLF1 KLF15 KLF3 KLF4 KLF6 KLF8 LEF1 LHX2 LHX3 MAF MAFA MAFB MAFG MAFK MAX MAZ MBD2 MECOM MECP2 MEF2A MEF2C MEF2D MEIS1 MEIS2 MITF MSX2 MTF1 MYB MYC MYCN MYF6 MYOD1 MYOG MZF1 NANOG NFAT5 NFE2 NFIL3 NFKB1 NFKB2 NFYA NFYB NFYC NOBOX NR0B1 NR1D1 NR1H2 NR1H4 NR1I2 NR1I3 NR2C1 NR2C2 NR2F6 NR3C1 NR3C2 NR4A1 NR4A2 NR4A3 NR5A2 NR6A1 NRF1 OTX1 OTX2 OVOL1 PAX2 PAX5 PAX6 PAX8 PBX1 PBX2 PBX3 PDX1 PITX2 PLAG1 PPARA PPARD PPARG PRDM1 PROP1 PRRX1 PRRX2 PTF1A PURA RARA RARB RARG RBPJ REL RELB REST RFX1 RFX2 RFX3 RORA RORC RREB1 RUNX1 RUNX2 RUNX3 RXRA RXRB RXRG SMAD1 SMAD2 SMAD3 SMAD4 SNAI1 SNAI2 SOX10 SOX13 SOX15 SOX17 SOX18 SOX2 SOX4 SOX5 SOX9 SP1 SP2 SP3 SP4 SPI1 SPIB SPZ1 SRF SRY STAT1 STAT2 STAT3 STAT4 STAT6 TAL1 TBP TBX2 TBX3 TBX5 TCF12 TCF4 TCF7 TEAD1 TEAD3 TEAD4 TEF TFAP4 TFCP2 TFDP1 TFE3 TFEB TGIF1 TLX1 TP53 TP73 USF1 USF2 VDR VSX2 WT1 XBP1 ZBTB4 ZBTB6 ZFHX3 ZFX ZIC1 ZIC2 ZIC3
